Paper: PMC12670845
Source: Rummagene, which extracts columns of genes from supplementary tables. Genes are given as human symbols even where the study used another organism, and not in the table's order.

Column: 12864_2025_12350_MOESM5_ESM.xlsx-Paper-Supplementary_Table_2_Sequencing_read_coverage_of_samples_1-10_Figure_3_by_target_gene_and_exon
Genes (6): HLA-DQB1, HLA-B, HLA-DRB1, HLA-DPB1, HLA-C, HLA-A
